Paper: PMC9674689
Gene lists read by software from the paper's tables and supplementary files (Rummagene). Names were converted to human gene symbols, whatever the organism studied; row order is not kept.

Column: 41598_2022_21760_MOESM5_ESM.docx-0-Unnamed_0
Caption: Supplementary Information 5
Genes (11): RNFT2, CLSPN, CENPL, STX12, INHBA, PHF14, CTHRC1, COL10A1, ESM1, ECT2, PRIM2
